Paper: PMC11543421 (part 3 of 3)
Gene lists read by software from the paper's tables and supplementary files (Rummagene). Names were converted to human gene symbols, whatever the organism studied; row order is not kept.

Column: DataSheet2.xlsx-Curated_Gene_Lists-GO_Positive_regulation_of_T_cell_proliferation
Genes (98): AGER, AIF1, ANXA1, BMI1, CARD11, CCDC88B, CCL19, CCL5, CCR2, CD1D, CD209, CD24, CD274, CD276, CD28, CD3E, CD40LG, CD46, CD55, CD6, CD70, CD80, CD81, CD86, CORO1A, DNAJA3, EBI3, EFNB1, EPO, FADD, FOXP3, GPAM, HAVCR2, HES1, HHLA2, HLA-A, HLA-DMB, HLA-DPA1, HLA-DPB1, HLA-E, HMGB1, ICOSLG, IGF1, IGF2, IGFBP2, IL12B, IL12RB1, IL15, IL18, IL1A, IL1B, IL2, IL21, IL23A, IL23R, IL27RA, IL2RA, IL4, IL6, IL6ST, JAK3, LEP, LGALS9, LILRB2, NCK1, NCK2, NCKAP1L, PDCD1LG2, PNP, PRKCQ, PTPN22, PTPRC, PYCARD, RASAL3, RIPK2, RPS3, SASH3, SELENOK, SHH, SLAMF1, SLC7A1, SPTA1, STAT5B, SYK, TFRC, TGFBR2, TMIGD2, TNFRSF13C, TNFSF13B, TNFSF4, TNFSF9, TRAF6, VCAM1, VTCN1, XCL1, ZAP70, ZP3, ZP4

Column: DataSheet2.xlsx-Curated_Gene_Lists-Antimicrobial_Proteins
Genes (86): ADCYAP1, ADM, ANG, APLN, APP, B2M, BDKRB2, CAMP, CCL1, CCL11, CCL13, CCL17, CCL18, CCL19, CCL20, CCL21, CCL22, CCL24, CCL25, CCL26, CCL27, CCL28, CCL8, CRH, CSN2, CTSG, CXCL1, CXCL10, CXCL11, CXCL12, CXCL13, CXCL2, CXCL3, CXCL6, CXCL9, DCD, DEFA1, DEFA3, DEFA4, DEFA5, DEFA6, DEFB1, DEFB103B, DEFB114, DEFB118, DEFB126, DEFB127, DEFB130A, DEFB4A, FAM3A, GALP, HAMP, HTN1, HTN3, IGFBP5, IL26, LTF, LYZ, MUC7, NPY, NTS, PDYN, PF4, PI3, POMC, PPBP, RARRES2, RNASE1, RNASE2, RNASE3, RNASE4, RNASE6, RNASE7, RNASE8, S100A12, S100A7, SAA1, SAA2, SLPI, SNCA, SPINK9, TAC1, THBS1, TOR2A, TSLP, XCL1

Column: DataSheet2.xlsx-Curated_Gene_Lists-Interferon_Stimulated_Genes_ISGs
Genes (120): ADAR, APOL6, ATF3, B2M, BAG1, BIRC3, BST2, CCL2, CCL4, CCND3, CD38, CD69, CD80, CD9, CDKN1A, CHMP5, CLEC4A, COXFA4L3, CXCL10, DDIT4, DDX60, DHX58, DTX3L, DUSP5, DYNLT1, EIF2AK2, EPSTI1, GLRX, GMPR, GZMB, HERC5, HESX1, HLA-C, HLA-F, HSH2D, IFI16, IFI27, IFI30, IFI35, IFI44, IFI44L, IFI6, IFIT1, IFIT2, IFIT3, IFIT5, IFITM1, IFITM2, IFITM3, IFNGR1, IRF7, ISG15, ISG20, JUNB, LAMP3, LAP3, LGALS3, LGALS9, LGMN, LY6E, MAFF, MAP3K14, MARCKS, MCL1, MX1, MX2, NAPA, NCF1, NMI, OAS1, OAS2, OAS3, OASL, OPTN, P2RY6, PARP10, PIM3, PLSCR1, PMAIP1, PML, PNPT1, PNRC1, PPM1K, PSMB8, PSMB9, RASGEF1B, RASSF4, RBCK1, RGL1, RGS1, RNF19B, SAMD9L, SAMHD1, SAT1, SERPINB9, SHFL, SLFN5, SNN, SOCS1, SP110, STAP1, STAT1, STAT2, TAP1, TFEC, TNFAIP3, TNFSF10, TNFSF13B, TNK2, TRAFD1, TRIM14, TRIM38, TRIM56, TXNIP, TYMP, UBE2L6, UNC93B1, USP18, WARS1, XAF1

Column: DataSheet2.xlsx-Curated_Gene_Lists-Antiviral_ISGs_F_Brouiller_et_al_iScience_2023
Genes (45): ADAR, BST2, CD74, CGAS, DDIT4, DDX60, EIF2AK2, GBP1, GBP2, HPSE, IFI44L, IFI6, IFIH1, IFIT1, IFIT2, IFIT3, IFIT5, IRF1, IRF7, ISG15, ISG20, JADE2, MAP3K14, MOV10, MS4A4A, MX1, MX2, NAMPT, NT5C3A, OAS1, OAS2, OAS3, OASL, P2RY6, PML, RIGI, RSAD2, RTP4, SLC15A3, SLC25A28, SSBP3, SUN2, TREX1, TRIM25, ZC3HAV1

Column: DataSheet2.xlsx-Curated_Gene_Lists-Chemokines_and_Interleukins
Genes (87): CCL1, CCL11, CCL13, CCL14, CCL15, CCL16, CCL17, CCL18, CCL19, CCL2, CCL20, CCL21, CCL22, CCL23, CCL24, CCL25, CCL26, CCL27, CCL28, CCL3, CCL3L1, CCL3L3, CCL4, CCL4L1, CCL4L2, CCL5, CCL7, CCL8, CX3CL1, CXCL1, CXCL10, CXCL11, CXCL12, CXCL13, CXCL14, CXCL16, CXCL17, CXCL2, CXCL3, CXCL5, CXCL6, CXCL8, CXCL9, IL10, IL11, IL12A, IL12B, IL13, IL15, IL16, IL17A, IL17B, IL17C, IL17D, IL17F, IL18, IL19, IL1A, IL1B, IL1RN, IL2, IL20, IL21, IL22, IL23A, IL24, IL25, IL26, IL27, IL3, IL31, IL32, IL33, IL34, IL36A, IL36B, IL36G, IL36RN, IL37, IL38, IL4, IL5, IL6, IL7, IL9, XCL1, XCL2

Column: Table1.docx-0-Antibody_Tag
Genes (20): CCR5, CCR7, CD14, CD163, CD19, CD274, CD4, CD69, CD83, CD8A, CTLA4, CX3CR1, CXCR4, FCGR1A, FUT4, IL7R, ITGAE, KIT, MME, PDCD1

Column: Table2.docx-0-Target
Genes (14): CCR5, CCR7, CD14, CD19, CD4, CD8A, CEACAM8, CLEC12A, CX3CR1, CXCR4, FCGR1A, FUT4, ICAM1, PTPRC
